Source: Rummagene, which extracts columns of genes from supplementary tables. Genes are given as human symbols even where the study used another organism, and not in the table's order.

Genes (7): KRT81, GAPDH, GALNT2, IKZF3, MTHFD1, ORMDL3, SLX9
Column: DataSheet_1.docx-0-Unnamed_0

Paper: PMC11002145
